Paper: PMC6224678
Gene lists read by software from the paper's tables and supplementary files (Rummagene). Names were converted to human gene symbols, whatever the organism studied; row order is not kept.

Column: main.nxml--Gene
Caption: (ASCL5, EBF1, ENOX1, HPR, MFSD6L, MYHA4, NEU1, ORA4K1) were not present in population databases (**Table 1**)  Final variant filtering for heterozygous variants shared between both parentsASCL5EBF1ENOX1CENPJCLCN2FAHHPRKANK1MFSD6LMYHA4NEU1ORA4K1PADI4PRG4SOX10TACR3ZNF141
Genes (15): PRG4, NEU1, SOX10, PADI4, ZNF141, ENOX1, CLCN2, EBF1, TACR3, KANK1, ASCL5, HPR, MFSD6L, CPAP, FAH
